Paper: PMC6063971
Source: Rummagene, which extracts columns of genes from supplementary tables. Genes are given as human symbols even where the study used another organism, and not in the table's order.

Column: 41467_2018_4951_MOESM15_ESM.xlsx-Sheet1-Unnamed_2
Caption: 5 × 10−8 in at least one of the 4 GTEx-AALP tissues (Supplementary Data **13**)  Supplementary Data 13
Genes (31): RFT1, UBE2D3, HLA-DQB2, NOTCH2, PABPC4, WFS1, HLA-DQA1, CEP68, ZNF34, HLA-DQB1, ANK1, UBE2Z, ZNF703, HLA-DRB1, ARG1, P2RX4, TTLL6, JAZF1, IRS1, CWF19L1, HLA-DQA2, CAMK1D, RPL8, ABO, BDH2, AP3S2, ITGB6, HLA-DRB5, NCR3LG1, ATP6V1G2, MAP3K13

Column: 41467_2018_4951_MOESM14_ESM.xlsx-Sheet1-Unnamed_6
Caption: total, 235 DNAm sites were associated with T2D, with PSMR < 6.3 × 10−7 \documentclass[**12**]  Supplementary Data 12
Genes (6): PABPC4, CAMK1D, P2RX4, TP53INP1, ATP5MC1, KLHL42

Column: 41467_2018_4951_MOESM3_ESM.xlsx-Sheet1-Unnamed_9
Caption: We meta-analyzed 5,053,0**1**  Supplementary Data 1
Genes (102): TP53INP1, JAZF1, TEX14, RREB1, TMEM18, TMEM154, WFS1, UBE2E2, SCD5, CAMK2G, CCND2, EIF2S2, TACO1, ARAP1, UBE2Z, FAM234A, MACF1, CDC123, LPL, ST6GAL1, CDKAL1, TFAP2B, PTH1R, SOCS2, UBAP2, BCL2L11, KCNQ1, ANKH, ACSL1, RELN, IGF2BP2, NFAT5, DGKB, POC5, PAM, PLEKHA1, SLC9B2, ATXN7, CTRB1, ETS1, PITPNM2, EYA2, RAI1, STAT3, CTTNBP2, PINX1, SPATA18, KCNJ11, YTHDC2, MTNR1B, NUDT6, CHUK, USP3, ITPR2, HORMAD2, GLIS3, SLC22A3, CEP68, ZNF34, AGMO, SAMM50, TCF7L2, HNF1B, RBMS1, HMGA2, NOTCH2, ARL15, KL, ABO, PRAG1, ABCB10, FAM241B, CMIP, SUGP1, OSBPL7, HLA-DOB, TNIK, GCKR, YKT6, LAMA1, PPARG, ZZEF1, TSPAN8, MBNL1, HLA-DQB1, NRXN3, GIPR, FTO, HHEX, MC4R, SPHKAP, PURG, PTGFRN, PRC1, SLC30A8, COBLL1, ANK1, KCNU1, UBE3C, HNF4A, ZMIZ1, C2CD4A

Column: 41467_2018_4951_MOESM17_ESM.xlsx-Sheet1-Supplementary_Data_15_T2D_association_statistics_of_the_known_T1D_susceptibility_loci
Caption: unlikely to be driven by misdiagnosed T1D cases (Supplementary Note 12 and Supplementary Data **15**)  Supplementary Data 15
Genes (30): PTPN22, INS, STAT4, CD226, IL2, IL27, PTPN2, CTLA4, GPR183, AFF3, CYP27B1, ORMDL3, IL10, LMO7, PRKCQ, TNFAIP3, EFR3B, RGS1, GLIS3, SH2B3, DLK1, SKAP2, UBASH3A, BACH2, IL2RA, RASGRP1, IL2RB, TAGAP, TYK2, IFIH1

Column: 41467_2018_4951_MOESM10_ESM.xlsx-Sheet1-Unnamed_2
Caption: with T2D was identified in both eQTL data sets (Tables 2–3 and Supplementary Data **8**)  Supplementary Data 8
Genes (37): UBE2Z, CEP68, EIF2B4, CAMK1D, ARAP1, C12orf43, POC5, ANK1, CAMKK2, HHEX, CENPW, RCCD1, ANPEP, SPPL3, SNX17, MED23, CISD2, ARG1, P2RX4, MRPS35, ANKFY1, ANKH, RREB1, RPL8, NRBP1, HLA-DRB5, ZNRD2, ATP5MC1, HLA-DQB1, EHHADH, CWF19L1, CD101, PLEKHA1, TP53INP1, HLA-C, MICB, KLHL42

Column: 41467_2018_4951_MOESM13_ESM.xlsx-Sheet1-Unnamed_2
Caption: of DNAm sites and their target genes relies on consistent association signals across omics levels**11**  Supplementary Data 11
Genes (7): ATP5MC1, ZZEF1, ANKFY1, CENPW, MANBA, CEP68, SPPL3

Column: 41467_2018_4951_MOESM13_ESM.xlsx-Sheet1-Unnamed_6
Caption: of DNAm sites and their target genes relies on consistent association signals across omics levels**11**  Supplementary Data 11
Genes (8): CAMK1D, P2RX4, TP53INP1, RREB1, ATP5MC1, CEP68, ANKFY1, CENPW

Column: 41467_2018_4951_MOESM4_ESM.xlsx-Sheet1-Supplementary_Data_2_Gene_loci_identified_by_gene-based_association_test_using_GCTA-fastBAT
Caption: Supplementary Data 2
Genes (275): HNF1A, MANSC4, SAMM50, ATG16L2, MBNL1, MACF1, TNXB, TOM1L2, FBXW7, UBE3C, RCCD1, INTS8, EIF2B4, CYP21A2, HMG20A, YKT6, PLEKHA1, C4B_2, MTNR1B, GATAD2A, LTB, CDKN2A, LST1, ADAMTS9, USP3, SPPL3, SCD5, HLA-DOB, EHBP1L1, MRPS35, PEPD, TM6SF2, NRBP1, NUP160, DXO, RAD51C, ADCY5, IFT172, RASGRP1, DPY19L4, MCCD1, HSPA1B, KLF14, CDKAL1, HLA-DQA1, ZZEF1, BCAR1, NDUFS3, NCR3, PRRT1, VPS33B, PINX1, CFB, MANBA, HLA-DRB1, MAN2A2, DDX39B, TNF, C2, TAP1, PPP2R2C, SLC38A11, STAT3, FKBPL, P2RX4, ZBTB12, LTA, C8orf74, EML2, FNDC4, NUCB2, ARPIN-AP3S2, DCAF12, MICB, ERLIN1, UBE2D3, SYN2, JAZF1, ST6GAL1, SLC44A4, POU5F1, NSUN3, TSPAN8, CHMP4B, ATP5MC1, UBE2R2, HAPLN4, WHR1, CDKN2B, HNF4A, RPAP1, FAM180B, PNPLA3, SREBF1, HNF1B, FAT3, TIMP4, ZNF664, C1QTNF4, TMEM154, SPATA31H1, SFMBT1, NCR3LG1, BDH2, SEC61A2, RAB1A, POC5, RREB1, PRC1, LINGO1, CAMKK2, IGF2BP1, ANK1, KCNJ11, HEYL, HSPA1A, HDDC3, PDIK1L, ARAP1, GIPR, ATXN7, P2RX7, CTRB1, SLC1A4, THADA, HLA-C, COBLL1, FTO, MYBL2, PPT2, BAG6, IFT52, RETREG3, IDE, SNF8, CWF19L1, RBMS1, PSMB8, ZNF593, C4B, HHEX, SLC2A2, ARL6IP4, BCL2L11, SNRPD2, CYB5D2, NKX6-3, CELF1, CFDP1, CAVIN1, PDE2A, FBXL22, NEUROG3, HMGA2, XKR6, AP3S2, HAUS6, CALCOCO2, ATP6V1G2, LPL, SNX17, PRSS3, SLC9B2, ZSWIM8, MRAS, LTK, NELFE, PRRC2A, TEX14, ZNF683, PPM1G, QPCTL, MTCH2, EHMT2, PEAK1, PURG, GIP, ZNF513, CCDC12, UBE2G1, ZFP1, PPARG, TYRO3, ATF6B, SPRED2, MAU2, CDC123, PARVB, AGBL2, SKIC2, HLA-DQB1, FAM89B, RAI1, GPAT4, CTRB2, PTH1R, SGK2, OASL, NT5C1A, C4A, C12orf43, UBE2Z, ANKFY1, UNC45A, TAP2, CEP68, TP53INP1, ALDOA, SSR1, TSSK6, KLHL42, LTBP3, CISD2, E2F3, CILP2, UBE2E2, ABCC8, SUGP1, ITPKA, AIF1, REP15, ROR1, SOX7, NUP133, BCL11A, ETS1, PITPNM2, TCF7L2, CHUK, CENPW, BMP8A, WFS1, HERC1, UBAP2, THOC7, SLC22A3, NUDT5, ZFP36L2, LSM2, SLC30A8, VARS1, ZMIZ1, ATP6V0A1, SIX5, NDST2, SCYL1, PROX1, NEU1, NFKBIL1, ITGA1, FCHSD2, HIVEP2, ARL15, PTPMT1, FNBP4, IGF2BP2, KBTBD4, PELO, TLE1, TACO1, TTLL6, YJEFN3, PSMB9, NDUFA13, HSPA1L, GRB14, KRTCAP3, ANKH, GCKR, C3orf49, PABPC4, STARD10, FAM110D, SLC9B1, KIF11

Column: 41467_2018_4951_MOESM11_ESM.xlsx-Sheet1-Unnamed_2
Caption: with T2D was identified in both eQTL data sets (Tables 2–3 and Supplementary Data 8–**9**)  Supplementary Data 9
Genes (13): PLEKHA1, TP53INP1, CAMK1D, PABPC4, NUDT5, CUTA, LTA, P2RX4, KLHL42, ATP5MC1, CWF19L1, CAMKK2, ARG1

Column: 41467_2018_4951_MOESM12_ESM.xlsx-Sheet1-Unnamed_2
Caption: In total, 235 DNAm sites were associated with T2D, with PSMR < 6.3 × **10**  Supplementary Data 10
Genes (80): STARD10, VARS1, HLA-C, POU5F1, PPARG, HLA-DRB1, RXRB, LTA, ANK1, HLA-DRA, MICB, RNF5, OR4A47, KLHL42, CTTNBP2, PEAK1, TNXB, HMGA2, PROX1, CASP3, ANKFY1, NOTCH4, PPT2, NKX6-3, GNL1, CFDP1, BCAR1, ZZEF1, MANBA, TAP2, IGF2BP2, HLA-DQB1, MAP3K1, ANPEP, LYPLAL1, HLA-DRB5, FBXL22, TSBP1, PSORS1C2, TMEM18, ABO, RBMS1, HHEX, DDAH2, FHL2, ATP6V1G2, DGKB, IGF2BP1, NCR3LG1, HLA-DQA1, ST6GAL1, DNAJB6, MCCD1, WFS1, KCNJ11, ADCY5, HLA-DQA2, MICA, CEP68, CCDC12, NUCB2, CENPW, SPPL3, SLC44A4, ETS1, NFKBIL1, HSPA1L, HLA-DQB2, PRRT1, AIF1, TSPAN3, ATP5MC1, THADA, BTNL2, LY6G5C, DMPK, HNF1B, CCHCR1, DDX39B, JAZF1
